Source: Rummagene, which extracts columns of genes from supplementary tables. Genes are given as human symbols even where the study used another organism, and not in the table's order.

Genes (10): FZD1, FZD10, FZD2, FZD3, FZD4, FZD5, FZD6, FZD7, FZD8, FZD9
Column: pbio.3002353.s017.xlsx-Fig_1D-Unnamed_0; pbio.3002353.s017.xlsx-Fig_S9A-Unnamed_0
Caption: glands. The representative FACS plots are shown in S5C Fig. Numerical values are in **S1 Data**  Excel sheet containing the data used in this manuscript to generate the graphs.(XLSX)  Click here for additional data file

Paper: PMC10635564
